Paper: PMC7849524
Gene lists read by software from the paper's tables and supplementary files (Rummagene). Names were converted to human gene symbols, whatever the organism studied; row order is not kept.

Column: peerj-09-10593-s002.docx-0-Gene_Name
Caption: significant. The primer sequences for hepatic metabolism and immunity related DEGs were deposited in **Table S2**  The primer sequences of genes related to hepatic metabolism and immunity in the liver of fetal and kid goats for qRT-PCR  Click here for additional data file
Genes (10): LBR TUBA4A SDHC IL1RN PF4 CXCL10 COL16A1 SLC2A5 IDH1 CCL19

Column: peerj-09-10593-s011.xlsx-Carbohydrate_metabolism-S9_FPKM_value_of_carbohydrate_metabolism-related_genes
Caption: genes, which involved in gluconeogenesis, lipid metabolism and cellular energy metabolism, respectively (Fig. 4, **File S11**)  FPKM value of hepatic metabolism-related genes.FPKM value of carbohydrate metabolism-related genes, lipid metabolism-related genes, and cellular energy metabolism-related genes in all groups  Click here for additional data file
Genes (8): PCK2 G6PC1 DPH3 PCK1 G6PC3 PC FBP2 FBP1

Column: peerj-09-10593-s011.xlsx-Lipid_metabolism-S9_FPKM_value_of_lipid_metabolism-related_genes
Genes (25): PPARGC1A FADS1 PPARGC1B CPT1C FABP7 FASN FABP5 ACACB SCD5 FABP6 HMGCS2 HMGCS1 ACACA FABP1 ANGPTL4 FADS6 LPL SCD ACAD9 SREBF1 PPARG LIPT1 ANGPTL3 FABP3 FADS2

Column: peerj-09-10593-s011.xlsx-Cellular_energy_metabolism-S9_FPKM_value_of_cellular_energy_metabolism-related_genes
Genes (17): ATP5F1E ATP5PB ATP5MC3 PPARA ATP5F1D PCNA ATP5PD ATP5F1C ATP5PO ATP5F1A ATP5MG ATP5MC1 ATP5F1B ATP5MF ATP5MC2 ATP5PF PPARD

Column: peerj-09-10593-s006.xlsx-FC_vs_FR-Unnamed_1
Caption: whereas 86 genes exhibited higher expression in FR than the FC group (Fig. 1D, **File S6**)  Differentially expressed gene list of fetal and kid goatsDEGs of fetal goats between KC and KR groups and DEGs of kid goats between KC and KR groups  Click here for additional data file
Genes (95): CERS4 SULT1C2 PLAGL1 MPL CCDC8 TOX3 KMO RNF128 DUSP9 SLF2 SNAP25 SEC24A IGF2R A4GALT TREML1 FLNC PWWP3B DUSP26 NRGN CAPN8 KLHL24 UBAC1 FAABTP INSYN2A ARHGAP32 LIPN SLC19A3 PLCD4 PEG3 PRRG1 LBR ELFN1 GPR176 TTLL9 S100B IGSF10 LRP2 UBXN2A COPG2 MDFI GP6 PLA2G1B ADIRF CHGA RUNDC3A PTPRD ISYNA1 TENT5C GRAP2 MCFD2 MPO PPFIBP2 COL26A1 ACSL4 SUGCT SIM1 SLC38A11 PLCB1 DAB1 USP27X NRAP ITPR2 ZFAND5 SRR CLIC6 ETV1 SHISA9 FRMD7 COL16A1 ZFAND3 DPYD PHF21B SSH2 ANP32B CCL19 IPMK RGCC ANKIB1 CNTNAP2 MDK ELMO1 QRICH2 FADS3 CDHR5 GYS2 SLC6A4 VGLL4 PALS1 TUBB1 SLFN14 MAMLD1 CRYBA4 GATD1 TUBA1A MEI1

Column: peerj-09-10593-s006.xlsx-KC_vs_KR-Unnamed_1
Genes (76): API5 CNOT8 IGFBP4 ORMDL1 DPYD RGSL1 ITPR2 CA7 LDB2 SLC39A1 IDH1 BDH1 ANKIB1 TMEM14A POU2AF3 FRMD1 ZNF639 C1GALT1 TFF2 S100G MZB1 TLE3 GSTCD CKAP2 OTC TMEM254 SEC24A CLCC1 OSBPL10 UBE2K C8B TUBA1C DLGAP1 SSH2 ECT2 ISM1 CUBN DNAH7 ST6GALNAC3 EML4 FGA ANK1 AQP3 SDHC KANSL3 LMAN1 CCN5 GJD3 MYLK4 ANP32B SMIM24 SUCO IL1RN SDS EVI5 GRIA1 LNPK PIAS2 RIMS1 ZFAND3 PRKG1 MARF1 C1S SAPCD1 KMO HECTD4 GATAD2B HIBCH BEST1 CTSW TP53BP2 CXCL10 CEP68 FNDC3B ASCC1 PLCB1
